Paper: PMC6681129
Source: Rummagene, which extracts columns of genes from supplementary tables. Genes are given as human symbols even where the study used another organism, and not in the table's order.

Column: metabolites-09-00122.nxml--Protein
Caption: revealed specific protein glycosylation patterns of which we summarize the most salient features next (**Table 1**)  Selected protein–glycan associations. Pearson correlations between inverse-normal scaled traits and corresponding p-values are listedIgGIgMSERPIND1FUT5CD5LCRPF9 (IX)F9 (IXab)FCGR3B
Genes (5): FCGR3B, FUT5, CD5L, CRP, SERPIND1
